Paper: PMC9590125
Gene lists read by software from the paper's tables and supplementary files (Rummagene). Names were converted to human gene symbols, whatever the organism studied; row order is not kept.

Column: 40478_2022_1453_MOESM8_ESM.xlsx-TLEtop50Markers-gene
Caption: we sequenced a total number of 17,057 single cells, with an average depth of 126,49**8**  Additional file 8: Table S6. List of top 50 cluster-defining genes in Seurat for main object integrated TLE analysis in Fig. 4a, subclustered glia object TLE analysis in Fig. 4b, and main object TL+TLE integrated analysis in Fig. 5a
Genes (784): YTHDF2 TMEM108 HLA-DQB1 RAMP3 SEPTIN8 PLPP1 SEPTIN4 C1QC LAPTM5 CTSL CNTN2 ADAM15 FBLN2 ZEB2 LGALS3 SIRT2 SSR4 PLN EVL MBP COL1A2 MSR1 LBH DNASE1L3 MUSTN1 SDS RGS2 CAVIN2 HAMP PTGS2 FAM107B GNLY AVPI1 S100A16 PTPRZ1 FOLR2 SLC38A5 SCD NR2F1 ARL4C IGFBP7 KLF4 PADI2 SPARC SLC3A2 SOCS1 FABP7 RUNDC3B TMEM38B GJA1 SLCO1C1 C1QB NCOR2 SCG3 SLAIN1 SPOCK2 BEX1 MGLL CTSZ IFI44L HYAL2 CNN1 CAV2 IGFBP6 OLR1 COLEC12 CAPG IGFBP2 CD163 SLC6A12 MAL EEIG1 DCAF11 CD52 LUM APOC2 IL6ST SLC6A6 PHLDA1 TESC CADM2 DNAAF1 CLEC10A GFAP CRIP2 TPM1 ISYNA1 NPDC1 CD2 HSD11B1 TUBB4A S100A6 TCN2 PLXDC1 FCGR2B ADGRL4 CD1C IFITM3 ATF3 RERGL CPVL BCL2A1 BSG TTLL7 YWHAH ACTN1 GJB1 STMN1 CXCL3 OPALIN EXOC3 DCLK1 STRADB PDLIM1 CD48 PTGDS FLNA GPER1 GZMM ADIRF RUNX3 ASMTL S100B IDO1 ESAM MLC1 PCSK1N TIMP3 FHL2 GPM6B HLA-DRA TIPARP HLA-DPB1 HES1 HLA-DRB5 HSPA6 MT1X DOCK5 MT3 TPM4 SMOC2 ATP1B2 CFH C1QA SLC1A2 COL5A3 S100A9 GZMH SLC6A1 KLRG1 CA4 GPRC5B GPNMB NUDT4 PLAC8 CMC1 ABCA2 GIMAP7 ITM2A TMIGD3 VEGFA JAM2 OLIG1 KLF2 CD8B2 SAMSN1 PGF C1orf162 EDIL3 PDXK CAVIN1 TUBB2B PHLDA2 CFP SLC24A2 PTGER4 CITED2 CTSD HLA-DRB1 SELENOP RNASET2 CD59 FBLN1 TNS2 MCAM PLPP3 CD44 ANGPTL2 PRKAG1 MPZL2 EGR3 PLAAT3 CRABP2 CAVIN3 FKBP11 HAPLN2 RGS10 ITGB2 EFHD1 PTGDR2 PLLP LMTK1 NR3C1 ZFP36 DNAJB2 PSD2 CXCL14 SLC6A13 SLC35F1 ABCA8 ECRG4 AREG CFD PTPRB MAFB KLRC1 FHL5 KLRD1 ADGRF5 PCOLCE TNFSF13B CDK18 MYL9 ATP1A2 PDCD4 NKG7 TMEM176B APLP1 CPM STK17B SCD5 ARID5B ITIH2 MAP1B PRSS23 LARP6 MFGE8 GPR183 FHL1 ADGRV1 CD68 LY6E CXCL12 S100A1 ZNF350 LTC4S MLEC COXFA4L2 ICAM3 ACAP1 RGS4 TNFRSF21 GRIA2 CLDN11 CD7 KLRF1 NUPR1 HIGD1B TF VAMP5 S100A4 PPP1R14A VWF FCGR3A CREB5 MPZL1 SLC2A1 NR4A2 NFIB GPC3 DMD GPR37L1 ARHGAP29 PTP4A3 CD320 RNASE6 DPY30 ALOX5AP ASIC4 CRIP1 AGT SOD2 AKR1C2 AEBP1 LCP1 EGFL8 SPOCK3 KRT19 PLAC9 HBA1 APOLD1 EZR NEU4 PLCG2 NTM TSC22D4 RGCC SERINC5 PLPPR1 FGR MATK FRZB FCN1 LHFPL6 BCAN SNX22 SMPD3 NET1 FXYD6 HOPX MYC C3AR1 PTN TM4SF18 BCAM OCIAD2 RGS5 COL6A2 AIF1 CD34 PERP CXCR4 COX4I2 ANLN MAP3K20 MMP16 NOTCH3 DNER MPEG1 COL3A1 ARPC1A AP3S1 CXCL8 DOK2 ANXA3 GLUL CSRP2 DUSP23 SERPING1 LEPR MDFI DEGS2 BIRC3 SYNPO2 EMX2 PDLIM7 TINAGL1 IFITM1 CCL5 WDR13 VMO1 TMEM98 COMMD9 CNP CD69 HLA-DOB C1R MAP6D1 MYLK ID4 TYMP PLAT STMN4 HEG1 CNPPD1 MT1M DSTN AIF1L CLU COL1A1 OLIG2 GPIHBP1 SFXN5 SPP1 IFI27 COL20A1 GJA4 FABP5 CD14 SELENOM MYL6 SLC7A5 DBNDD2 EGR2 CALHM6 GJB6 IL7R TSC22D1 MATN3 ASS1 NKX6-2 CD38 PDGFRB ACKR1 VCAN SEMA5A PRXL2A FGF12 CBR1 GAP43 THY1 ACSL6 NRCAM MYH11 SLAMF7 GPM6A DES LGMN BTNL9 CALD1 FYN HSPB1 TGFBI UGT8 CCL3L1 RGS1 CHADL AQP4 TBC1D10C MOG CTSW LPP CLEC11A KCNMB1 ID2 CCN1 FCGBP FCGR1A CFB CEMIP GPR17 LYZ GABRA2 SORBS2 HMGCS1 CD247 ADM5 ALDOC BHLHE41 SLC7A10 CA10 SRARP ARL4A MAG LILRA4 PLTP CAMK2N1 LUZP2 ACTG2 SPON2 DPYSL2 TSPAN13 SEMA3G PFN2 GPR34 IFITM2 CORO1C FBLN5 CFL2 SMOC1 SCRG1 CNTN1 ENG CD74 FGFR3 FILIP1L CCL2 ABCB1 F3 CLDN5 BCAS1 MFAP4 DERL3 TNR MT1E MYT1 QDPR EDN1 C1S KCNA5 MYOM2 FBXO2 ATCAY DHRS9 ICAM2 ST3GAL5 CTSB HLA-DQA1 NBL1 TSPAN7 NOSTRIN MOBP HEPACAM HLA-DPA1 TACSTD2 RND3 PRF1 COL9A1 IGFBP5 TRIM2 GPSM3 NEXN PCDH9 GPD1 ABL2 ERMN FN1 LCK MAP2 MRC1 CPE TIE1 MT2A OSM TFRC THBS1 FOXS1 DEPP1 CA2 IL2RG TAGLN CAPN3 PDK4 ID1 TMEM204 DYNLL1 OLFML3 ANKS1B NLRP3 DDX5 FTH1 TUBA1A PLAUR SERPINE2 FCER1G EPAS1 OLFM2 HES4 IGSF6 MS4A6A BPTF VIM GAPT TPPP3 MYO1B KLK6 SLCO1A2 ZNF331 AKR1C3 PIP4K2A SLC44A1 ATP8A1 TMEM178A CD83 RAMP1 ACTA2 TNF HEY1 CDH6 GZMK MARCKSL1 SOX2 GEM GNG11 RCAN2 LTB PKIB TUBB2A TTYH1 C11orf96 CST3 SCG5 TPD52L1 SLC25A4 S100A10 SOX4 RASD1 SOX17 JAML GNAI1 PIM2 ALPL DCXR HSPA1B ADAMTS1 FTL SOD3 TMEM125 HLF STX11 PHYHIPL ELN TIMP1 TGM2 SLC14A1 DUSP6 ISLR ELAVL3 LTBP4 CAV1 IFI6 NKX2-2 IER3 IGFBP3 NAMPT MYL12A CNN2 CCL4 IFNGR1 OTUD1 CSRP1 CD79B CCDC68 ID3 FAM162B ANXA2 SLC39A10 THBD THSD4 RAMP2 FLT1 CLEC9A CYYR1 BST2 PLXNA2 RAC2 CYTIP NNMT CH25H C16orf89 KLRB1 SOX8 MGP CRYAB SLC4A4 PTH1R C12orf75 HBA2 TPM2 DCN HERPUD1 CCDC3 TMEM88 IRF8 PLEKHB1 HSPA1A SELL PPFIBP1 CCL3 CXCL2 MXD1 HSPA2 PMAIP1 GPR37 TCIM IL1B CMTM5 MS4A4A P2RY14 FKBP1A PLD4 LST1 NTRK2 GLRX2 SFRP4 FCER1A NRXN1 PPP1R12B IL32 MLLT11 TNFRSF6B FGFR2 SVIP TREM2 TNK2 ATP1B1 COTL1 CNDP1 S100A8 SLC38A11 SLC7A11 CMTM8 FIBIN PLIN2 PRR18 TYROBP LMOD1 SERPINA1 NOVA1 MFSD2A CD3D TM4SF1 EGFL7 ECSCR SLC1A3 MAP3K7CL LGALS1 CCN2 PECAM1 CLEC14A ANXA1 HEPN1 POMP TXNIP HMOX1 BASP1 GGT5 ENHO GZMB ABCG2 IFI30 CTHRC1 LHPP CCL4L2 VSIG4 CD3E SLC2A3 SGK1 CD27 FAM107A NTRK3 IGFBP4 CLDND1 HBB APOD SOX6 TAGLN2 GPX3 SERPINE1 ZIC1 FEZ1 PLP1 CST7 PRELP SPOCK1 NR4A1 ACP5 PLEKHH1 SPARCL1 TMEM132B FGFBP2 CYP1B1 AP1S2 EFEMP1 PMP2 CASQ2 SLC25A18 TMEM144 LSP1 LIME1 ENPP2 DLL3 NHERF2 BGN PLA2G7 PDGFRA TUBA4A TGFB1I1 APOC1 SOCS3 TMSB10 CXCR3 HBEGF ARC PLA1A CARNS1 RBP1 P2RX5 APOE CLIC3 OMD GJA5 AMER2 TFPI DUSP2 GZMA ITIH5 POLD4 P2RY13 KCNJ8 MMP2 CKB GLDN PODXL

Column: 40478_2022_1453_MOESM8_ESM.xlsx-OPCAstroHybridtop50-gene
Genes (270): GALNT13 CCND1 NPC2 STMN1 PHYHIPL MIF PFN2 FXYD1 PPP1R16B CACNA1A FYN TNR MT-CO3 CH25H GJB6 SPRY2 CHI3L1 TMSB4X LGALS1 ARL2BP FXYD6 DBI PLPPR1 HAMP SFXN5 DUSP1 SNTG1 SLC1A3 BCAS1 CLIC4 MT-CO1 CFAP20 LTC4S RARRES2 RAB3IP GRM3 ANGPTL2 LDHA RAB33A CYBA RPL37 RPL13 SPP1 B2M COL20A1 SCG5 TAOK3 EIF3E CTSS AIFM3 MAP1B SPARC CXCR4 GNG3 TSPAN3 MS4A6A MT-ATP6 MYC VIM CD14 TSC22D1 PDGFRA APOD PTGDS HLA-DPA1 GADD45B TSPAN15 JUN RAB31 GAP43 AQP4 SFPQ LRRC4C IFI6 ARC TPD52L1 SETD5 SNCG APOC2 CCNI MT-CO2 HLA-DRB5 RND2 HLA-DPB1 PLAU SLC1A2 TUBB4A GFAP VCAN PHLDA1 SGK1 H3-3B COL5A3 ID4 MAFF S100A6 CCL3L1 SLC4A4 SCRG1 GRIA2 MGST1 AGT SELENBP1 FCER1G ATF3 IFI30 SLC44A1 FIBIN FCGR3A SOCS3 WIF1 RNASET2 APOE EPN2 GPR17 GLUL PMP2 FGFR3 NKX2-2 RPS3A NAMPT CD74 TMEM100 ARL4A PNN PRSS23 TYROBP SHD CSRNP1 APLP1 MT-ND3 HIP1R ASCL1 IRF9 HLA-DMB OLIG2 SPARCL1 GLUD1 PLP1 HLA-DRA TM4SF1 IFITM3 SLCO1C1 SLC14A1 ARL4C ACSS1 MYRF APOC1 IER2 EGR1 BTF3 RASD1 C1QB ARID5A C3 TNFRSF21 TIMP1 HLA-DRB1 PGRMC1 RPS2 GABRA2 RPS27 TSPYL2 SCD BPNT2 JUNB SERPINA3 ETNPPL TMEM132B ZFP36 WASF1 COL9A1 HEPN1 ALDOC GJA1 F3 VMP1 EPHX1 TNK2 OLIG1 LY6H CD59 THY1 CCL4L2 LYPD1 CCT3 CA10 MATN2 TPM4 KLF6 CXCL14 LRP1 SIRT2 TMEM108 SRPX LAPTM5 TUBA1A CPE SRGN BEX1 PLLP EMX2 MARCKSL1 FCGR1A HLA-DMA ADGRV1 PCDH15 RGS1 CEBPD GNAI1 CLU S100A10 TF BAMBI CCL4 STRADB PLEKHH2 AMOTL2 CCN2 DYNLL1 LGI4 PTPRZ1 PDGFRB GADD45A NOVA1 STMN4 SOX8 FPR1 SNX22 TCEAL7 TMIGD3 GPNMB C1QA RTN1 BCHE SLC11A1 CKB HMGCS1 CNP CCL3 DSTN MRPS18A CD68 MLC1 ATP1A2 TYMP SUB1 MDFI BCAN FAM13C GADD45G NFASC FTL CALD1 HLA-E NEU4 AIF1 GRIN2C CYCS PDPN C1QC PDK4 PCSK1N SLC25A18 NDRG2 FABP7 NTM WSB1 HHATL AP1S2

Column: 40478_2022_1453_MOESM8_ESM.xlsx-TLwTLE_top50markers-gene
Genes (627): PNISR CD14 CD74 CXCL8 RGS5 HSPA1A SPOCK2 DDX5 MS4A4A BCAM CCL4 PMP2 CD247 CD48 CTSK SORBS2 SMOC1 IL7R MFAP4 TIMP3 C1orf162 AMER2 CD52 IFI6 MT3 SOX2 NOVA1 HMOX1 SDS LAPTM5 SLC3A2 TMEM176B GPM6B LCK PRELP MAP3K7CL PTGDS BGN EZR CFD CXCL14 CD69 ARL4A CMC1 GJA1 SGK1 SFXN5 TPM2 RCAN2 SLC44A1 AQP4 TPM1 CNN2 TPD52L1 CST3 SPON2 MATK MAP3K20 LTB S100A10 GPR17 HLA-DRB5 EDIL3 DCN IGSF6 SOX4 CXCL12 PLTP GNG11 ADGRF5 MOBP SLC38A5 RASD1 CYFIP2 ANXA1 VCAN TSC22D1 HHIP ANXA3 TPPP3 PODXL PTP4A3 GABRA2 RNASE6 TSPAN7 TINAGL1 C16orf89 MYLK MYO1B ECRG4 PPP1R14A GJA4 NBL1 CNDP1 TIE1 TAGLN TUBA1A TF CAV1 LBH APLP1 CALD1 ACSL6 FEZ1 SERPINA1 COXFA4L2 GPR37 TUBB4A MT2A ATP8A1 PERP PRXL2A CTSZ DUSP2 PLAUR RTN3 COL6A2 FYN FBLN2 PTN CAVIN3 ACTA2 ADGRV1 FGFR3 HES1 TGM2 CAP2 RYR3 CA2 DPY30 CXCR4 C12orf75 PTPRB CAPG RBP1 CD59 CTSL HBEGF BCAN CRIP1 PKIB FCGR3A UCHL1 OPALIN CAVIN2 CNTN1 ABCA8 CBR1 PDLIM7 MYT1L TMEM204 SLC6A12 DHRS9 ERMN RGS1 FHL2 CNP BCAS1 SOX17 KLRC1 SCG5 ALOX5AP ITM2A BCL2A1 PTGDR2 PLIN2 CADM2 LILRA4 SLC2A1 CCL2 ADAMTS1 POMP APOLD1 TAGLN2 CLDN5 TMEM144 SCRG1 TGFB1I1 PTGS2 CD34 LSP1 CD320 RGCC PLAAT4 SLC1A3 C1R CD79B CAPN3 FLT1 CLDN11 SPOCK3 FHL1 ARL4C CXCL2 GPM6A FAM107A MAP2 ISG20 KLRD1 TUBA4A ID1 C1QC MATN3 MYOM2 PLXDC1 PLAC8 RND3 S100A6 MYC RAMP2 VSIG4 ALDOC CCN2 ITIH5 SPARCL1 PDLIM1 PNMA2 CTHRC1 CAV2 IGFBP6 EMX2 VWF RGS2 SPARC RNASET2 COL1A1 THBD CRISPLD2 EDN1 NAMPT SLC7A10 SLC39A10 KLRG1 MBP MGP MUSTN1 FIBIN APOE SFRP4 LCP1 LST1 NCOR2 IGFBP7 ASS1 PRKAG1 SOX6 FKBP11 TSC22D4 TMIGD3 IL32 PLP1 TIMP1 CCL3L1 TESC GPSM3 CRYAB SERPINE2 FILIP1L LUZP2 LHFPL6 IGFBP5 SOD2 ZNF483 LSAMP DSTN ATP1A2 GPR34 DNER JAML PLA2G7 RUNDC3B ISYNA1 SOCS1 GFAP ARID5B NR4A2 TREM2 MT1E SELL HIGD1B PCSK1N AIF1L PFN2 MAG PCDH9 TUBB2A RERGL MYL6 HSD11B1 DBNDD2 STMN1 KCNMB1 CLDND1 PLA1A FN1 FLNA LGMN CD44 MT1M IFITM3 CYTIP ISLR CXCR3 MAFB ADGRL4 CCL3 AP1S2 PLPP3 TYROBP HAMP LIME1 LTBP4 SLC25A18 CD163 NPDC1 FBXO2 SERPINI1 DOK2 PTPRZ1 TTYH1 FABP5 CFL2 PLEKHB1 IFITM2 ZIC1 HEY1 APOD SLC7A11 C3AR1 FABP7 PCOLCE PRF1 GPX3 NR2F1 RAC2 CARNS1 RTN1 ATP1B1 ARPC1A TXNIP SLC14A1 TTLL7 EVL MMP2 PHLDA1 NHERF2 SCN2A GRIA2 IRF8 RAMP3 GNLY MAL IL1B ELN CRIP2 EGFL8 PSD2 PMAIP1 EPAS1 CD83 FOLR2 FTL DYNLL1 HSPA2 P2RY14 NTM C1QA SCD NUPR1 FKBP1A VIM RUNX3 FCGR1A MFSD2A MFGE8 CHL1 JAM2 MLLT11 EXOC3 PLPP1 LGALS3 CAMK2N1 FCGR2B MPEG1 PECAM1 RGS4 BSG PGF FGF12 PDXK COL20A1 FGF14 IGFBP2 SMOC2 IGFBP4 ANLN EGR3 TNFRSF6B NR3C1 PLCG2 CTSB RGS10 TRIM9 CTSD PDGFRB S100B GPR183 NTRK3 SAMSN1 LGALS1 MARCKSL1 ID2 BTNL9 MSR1 IL6ST DLL3 NUDT4 BIRC3 DPYSL2 ABCB1 PLAT SIRT2 AP3S1 GAP43 NTRK2 CFB ALPL MAP1A C11orf96 BEX1 MCAM IFI30 CA10 PPP1R12B OLR1 HERPUD1 IFNGR1 SRARP CRABP2 SCD5 TYMP HLA-DPB1 OSM OLIG2 CCN1 SEPTIN8 SEMA5A ITIH2 HLA-DOB FXYD6 TNR LUM PIM2 SYNPO2 BEX2 ABCG2 GLUL C1orf54 FCER1G MLC1 MYL12A APOC1 NET1 SOD3 CD68 MS4A6A OLIG1 AEBP1 KLK6 TM4SF1 ENPP2 ATCAY UGT8 TPM4 ESAM CLEC14A MYL9 S100A4 ITGB2 GPRC5B CDK18 CKB TM4SF18 CPM GJB6 PTH1R CNTN2 PLPPR1 AGT COL1A2 AIFM3 NOTCH3 ACAP1 FRZB PDGFRA PRSS23 FAM162B TGFBI DEGS2 SEMA3G SLC4A4 BHLHE41 TBC1D10C APOC2 BASP1 ASIC4 CNN1 FCGBP SLC38A11 C1S ACKR1 CMTM5 P2RX5 LY6E LPP HOPX DUSP23 CEMIP AIF1 GPER1 SLAIN1 ZEB2 SCG3 CPVL RAMP1 SLC6A13 MOG MAP1B F3 ENG ABCA2 SLC1A2 MT1X NRXN1 STMN4 ACSBG1 NOSTRIN PTGER4 CXCL3 CDH6 HSPA1B OLFM2 FBLN5 QDPR TSPAN13 CALHM6 SNX22 HLA-DQB1 GPNMB TNF HYAL2 HLA-DPA1 ID3 PDK4 CCDC3 CCL4L2 SERPING1 CA4 DERL3 GIMAP7 ATP1B2 GPR37L1 COLEC12 CYP1B1 THBS1 HLA-DQA1 IER3 SCG2 CPE FOXS1 COL5A3 OLFM1 CFP ACTG2 COTL1 TNK2 C1QB HLF EGR2 HSPB1 TMEM132B ANXA2 GGT5 SPTAN1 TFPI TUBB2B COL3A1 FTH1 HLA-DRB1 OLFML3 SEPTIN4 CFH LYZ ENHO HES4 AREG STK17B ACY3 THY1 SPP1 FBLN1 SLCO1C1 DEPP1 S100A16 IFI44L SLC7A5 CLU GEM HLA-DRA CH25H PLD4 VAMP5 ECSCR NRCAM CCL5 ICAM2 CHADL EGFL7 KLRB1 MYH11 TRIM2 PLN IFI27 P2RY13 SLC6A1 CLEC11A PLEKHH1

Column: 40478_2022_1453_MOESM3_ESM.xlsx-PAX6_UNIQUE_DYS_GENES-PAX6_TLE_vs_TL_log2FoldChange_1_padj_0_1; 40478_2022_1453_MOESM3_ESM.xlsx-OLIG2_UNIQUE_DYS_GENES-PAX6_TLE_vs_TL_log2FoldChange_1_padj_0_1; 40478_2022_1453_MOESM3_ESM.xlsx-NEUN_UNIQUE_DYS_GENES-PAX6_TLE_vs_TL_log2FoldChange_1_padj_0_1
Caption: epilepsy-specific and cell type-specific dysregulated genes in TLE astrocytes, OPCs, and neurons (Additional file **3**)  Additional file 3: Table S2. Differential expression, TLE vs. TL, nuclear RNA-seq datasets for astrocyte, OPC, and neuronal FANS populations, with annotation of dysregulated genes unique to each cell type
Genes (720): EPDR1 PBXIP1 SERF1B EIF1AX MAOB LMO3 CTNNA2 B3GNT7 RPL26 CNTN1 MTPN KRAS FAS EFR3A IL6ST RORA SLC39A14 IL17D ZFAND6 PCDHGC3 LRRN3 VTA1 TIMP3 RPL9 RPL7 MT-ND4 FNDC3B OSMR SOX21 BMPR1A ADGRA3 ATP5F1C GJA1 PDGFRB NDUFB4 PHKA1 RAB5A MMADHC PRKAA2 SDC2 ZNF680 ELOVL2 SRI CPE ME1 HSPA5 HSPH1 PCDH20 LGR4 WASF3 NOTCH2 GPAM GUCY1B1 TCF7L2 CABLES1 KPNA2 CNTFR TGFBR3 FAM184A ZBTB33 GLI2 ANGPTL4 HSPA1A NADK2 CDH2 VDAC1 PTP4A1 HIF1A SLC25A5 FIBIN ARHGAP5 POFUT3 ID2 SNN AKR1C3 NUDT3 PRELP GLDC PHF21B CDS1 FAM234B ATP13A4 RFK KREMEN1 TNR RAVER2 PRCP GNPNAT1 ACP6 VASN ARL6IP1 LHX2 PITPNC1 SOX4 ATP2B4 PRICKLE1 CACHD1 RPL6 HSPA1B NCKAP1 MAP3K5 CPT1A LYSMD3 HSPD1 RORB GLUD1 MT-ND3 BBS10 ACSS3 SELENOF JAM2 RAB18 LRRC8A SLC16A9 ADH5 ZC3H12C MKLN1 CYCS SOD1 CRB1 AQP4 FEM1C C5orf15 BMPR1B BSG PRNP EDNRB ASPH PURG TMEM35A NTRK2 BLOC1S2 FSTL1 EIF4EBP2 CPNE8 NR2F2 FBXW11 ZFAND2A GABRG1 GLIS3 FGD6 TMEM263 RPL24 USP46 RDH10 ADM TSPYL4 ANOS1 PPP1CB SERINC1 NUFIP2 OSGIN2 SMAD1 LDHA HSPE1 CMTM6 NOD1 TIMCC STARD3NL LRRN1 LSAMP GNB4 RPL30 A2ML1 ALG2 MPZL1 DCXR ZNF98 RBMS3 SLC4A4 PNPLA8 BEND7 MRPS35 DCTN6 RALB AKIRIN2 LPL SLC6A11 CYBRD1 SCG3 TMED7 STIP1 UBE2N BCAR3 FABP5 PCGF5 MT-CO2 NCEH1 GNAL SNX3 VPS29 MORC3 NR1D1 AGT KCTD21 SDC4 NDUFA6 ETV5 POGLUT3 LHFPL6 H2AZ2 APC MAOA COX6A1 UGP2 COX7A2 TEAD1 UBQLN2 PIGA PAICS GZF1 ARHGAP29 SERPINE2 ENO1 GHITM SESN3 SYN1 NHSL1 MOAP1 NRP1 RTL5 AHCYL2 CHRDL1 TUBB2B ADGRG1 YWHAZ COX7B TSPYL1 PGK1 ALDH5A1 TMOD2 DNAJB9 GNG2 SLC7A11 MID1 LAPTM4A ERV3-1 CADM3 GAN SLC15A2 TRIL ATP5MC3 PEG10 FABP7 MFAP3 PLPP3 TXNL4B RAB1A MAML2 SYT17 DYNLT3 ZFP36L1 BZW1 PFDN4 ATP6V1G2 VEGFA TRPM3 DNAJB1 GABRA3 NPAS3 GOLPH3L DNAJC3 UST MCC WLS CD109 LRP12 ITGAV RNF11 AHCYL1 MRPS6 BCKDHB ATP5MJ PLEKHF2 VGLL4 MRAS LDHB BOC PARVA YOD1 DTNA SPRY1 PLSCR4 SPOCK2 SCOC NT5E NKAIN3 BTF3 GNG12 HIGD1A FTL ALDH9A1 AHSA1 GRAMD1C RHEB SPRY4 IL17RB CALB2 SLC5A3 FMN2 SLC30A1 DNAJA1 SLC13A5 SPPL2A ARHGAP42 LRRC75A CSGALNACT1 EPHB1 PLOD2 ITPRIPL2 MGST1 HDIP1 PTCHD1 DOCK7 HGF RPS27 NDUFA5 PDE7B H2AC6 MAPK4 BAG3 ZCCHC12 PNMA2 ALDOC MOB1B FGFRL1 BEND4 P2RY1 STIM1 ATP5MG FYN AK4 RFX2 TGFB2 MAP1LC3B FZD3 FUT9 NDUFAF4 CADM1 ZNF516 TDRP SLC30A10 TMX1 MT3 RFX3 ID4 SLC16A2 SELENOK ING1 PEX11A HSPB8 TMEM14C PTAR1 MLC1 BMP7 RHOBTB3 H2BC18 CAMLG MAST4 ELP4 B4GAT1 NDUFV2 H4C3 SEMA5A PRR13 SOAT1 LPP SARAF CD59 TPP1 OSBPL11 TTC9 ATP5PO FKBP1A PRDX6 RPS3A PDP1 RAB3C GMFB YAP1 TMEM164 EPAS1 PGAM1 FARP1 PRKCA NAP1L3 MYORG ASPNAT BCAN SUMO1 SPON1 ZNRF3 LRRC3B THBS4 NUDT21 VMA21 TPI1 B4GALT5 LAPTM4B ABCD3 TSPAN7 HSD17B12 NR2F1 PALLD RGS20 VIP KIAA1671 CEBPG UBE2K STK17B GRPEL1 MDH1 THSD1 SPARCL1 SLC39A12 RPS24 GSTM5 DNAJB4 SIRPA MT-ND2 FAABTP PCYOX1 CHPT1 MT-CO3 CYB5B ITM2C CAB39L ARL1 ALDH7A1 HSPA13 DYNLL1 AFF1 S100A1 MARCKS SSPN TUBB FHIP2A PIP4P2 ETV1 TLR4 OLFM2 RELL1 ATL2 PAX6 PTPN14 GABRQ BCL6 PNMA8A SLC35F1 USP27X CA12 SOX6 HACD3 MRO UAP1 RAB3A H1-0 TNFRSF1A LMOD1 CA8 SLC35G2 CST3 TMEM33 ATP6V1A TP53 HEXIM1 ZNF780A BNIP3 MSI1 APOE SLC3A2 ABHD2 PDE6D NDN SLC9A6 HOPX UQCRB GLRA2 PKM DEPP1 LIN7C LRIG1 RPL38 TMEM47 SDCBP SOX9 KBTBD2 FGF11 ATP13A5 PRDM16 SLC1A2 EFEMP1 LYSMD2 MSI2 NEK6 TOB1 ERH GPR75 MT-ATP6 PTPRZ1 ALDOA NBL1 GNAS PID1 DCHS2 RO60 SCARA3 RPLP1 GAPDH TPD52L1 PCP4L1 ECT2 EEF1A1 PYGO1 SAMD4A STK32A RCN1 HINT1 CDC14A SPRING1 PAMR1 CGNL1 RSL24D1 S1PR1 HSP90AA1 SRP14 PTCH1 E2F3 STOM SULT1C4 FIGN SLC1A3 SYDE2 KCNN3 SPRED2 PPTC7 TRPS1 MT-ND4L ABHD17C CNN3 PPP1R1B GPR17 CASP7 RIT1 MAPK1 PDLIM5 RIGI EPHX1 RAB11FIP2 PARD3 ATP6V1E1 DPY19L3 PLIN5 ABI1 CCDC6 PLCXD3 ERRFI1 RASSF8 NAP1L5 RIMKLB ANKRD37 INTU DDAH1 HEBP2 COX7C TFRC LPIN1 ABCA1 RNF19A SLC25A4 STOX1 GPD2 IDH1 COXFA4 NBPF19 PEA15 DNAJB6 ITPKB AMOT FGF2 FICD CAP2 CLIP3 GNA14 SLC1A4 WFS1 PRXL2A ANKDD1A NR1D2 DNAH7 AXL SERP1 CACYBP RIPK2 STMN2 CRKL KPNA5 GPM6A RPL31 UBE2D1 PKIA POU3F2 CCNI ATP1A2 CSTB CHDH CRIM1 H1-2 DKK3 TLCD4 MPC2 SERPINH1 RLIG1 KIAA1143 SLC7A2 NPIPB13 ZMAT3 ALG10B ETNPPL C2orf69 C18orf32 ANO6 CHN1 PDXP PTGES3 TRAF3IP2 SPTSSA CREM ARHGEF26 AKAP12 SELENOT NEBL HSPB1 PMP2 MRPS2 ZFTA DPYSL3 CTH RANBP3L FZD4 GDF11 HS2ST1 FREM2 ATXN7L3B TP53BP2 UBE2V2 ATP6AP2 OAT STON2 RFX4 PFN2 EZR SPRED1 RAB31 PPP3R1 ATP5F1E TAPBP C1QL2 ZNF770 MT-ND1 FAM171B OPHN1 NFIB BMP2K FAM199X GLO1 WWC1 CREBL2 ASAP2 KBTBD6 NFE2L2 CCNG2 CCK KLHL15 DBI DSTN GJB6 GFRA1 NAP1L2 EHD2 MED12L CLU MT-ATP8 DAG1 SLCO1C1 TCEAL6 MLLT11 C3orf70 RPL15 ABCD2 SRP9 FGD4 ARHGAP31 CCNG1 ATP1B2 PPP1R3C MFHAS1 EYA2 NDUFB10 PDE5A SOD2 SCAMP1 GRPEL2 RPL34 PCDHGA5 HILPDA PGM1 ATP6V1H RBMS2 NEXMIF CDH10 RPL29 NWD1 RHOQ ITGA6 NOTCH2NLA HNRNPH2 GSTM3 MTM1 DIO2

Column: 40478_2022_1453_MOESM3_ESM.xlsx-PAX6_UNIQUE_DYS_GENES-OLIG2_TLE_vs_TL_log2FoldChange_1_padj_0_1; 40478_2022_1453_MOESM3_ESM.xlsx-OLIG2_UNIQUE_DYS_GENES-OLIG2_TLE_vs_TL_log2FoldChange_1_padj_0_1; 40478_2022_1453_MOESM3_ESM.xlsx-NEUN_UNIQUE_DYS_GENES-OLIG2_TLE_vs_TL_log2FoldChange_1_padj_0_1
Genes (509): PTP4A1 CISD1 PCMT1 PKIA HPRT1 TESPA1 PNMA1 COL24A1 YWHAZ TSPAN7 DNAAF11 SCG3 SYN1 WDR82 RGS2 KBTBD7 IGSF10 ELOVL5 MRPS6 CIBAR1 LYSMD3 AKAP5 INSIG2 SERPINH1 ATP6V1H MAP1LC3B SLC26A4 NKRF PFN1 ATP5MC3 ARHGAP29 EEF1A1 PLCG2 LIAT1 SLC39A10 UGCG ARL6IP1 PLCH1 DDAH1 ARL4A PRKACB CD59 YWHAQ BAG4 SBDS ENC1 MT-ND4 KIFAP3 H4C14 EID1 CCNI MYL12B CSRNP3 BRD3OS PNMA2 HACD2 HSPA8 HINT1 MAGEF1 NAP1L3 ARL1 LEPROTL1 MTUS2 RPL39 VTA1 MORF4L2 EIF5A RAB8B PCDH20 DYNLT3 VDAC1 CDC50A MGAT4A UBE2V2 ARL5A NKIRAS1 PEBP1 GOLT1B PREPL NDUFA5 HSPA13 PPM1E FZD3 AASDHPPT PGK1 BEX1 NAP1L5 NEFM CRKL NPIPB13 AZIN1 RPL26 XBP1 TMEM167B FSTL5 BCL11A DYNLL1 SESN3 NUDT21 HSPA6 DEGS1 EXPH5 RAB11A LNX2 NUFIP2 SCN2B GRIN1 ZFAND2A RANBP6 MTMR6 KIAA1143 SH3BGRL2 AHSA1 SNURF ZNF614 EIF1AX TCP1 MPC2 RIMS4 SCAMP1 RPS12 ZMAT4 GLO1 DNAJB4 NFIL3 ARPP19 COX7C NCKAP1 TRPC4 ATP5PF HMGN4 HSPA1B GSTO1 RPL7 SOAT1 HSP90AB1 GABARAPL2 PYURF HOOK1 GNAL KITLG STIP1 DNAJA4 KRAS DAPK1 GCNT4 ALG10B AIDA CRYAB ARLN CCT8 PCBP1 GNG12 TOB1 HSPB1 SMIM13 GABRB2 C11orf87 LDHA DNAJB9 BPNT2 C8orf34 STMN2 CA4 SOD1 PTGES3 ATP6V1E1 CDS1 HSPD1 PAK5 SERINC1 PJA2 WDSUB1 ALG6 IDS CRYM TPP1 TNPO1 MAL2 PEA15 HSF2 SLC38A2 WDR47 TMEM106B PPP1R2 COX6C COX6A1 CCDC117 ZNF726 CCNG1 ITM2B RPL35 SIDT1 LHX6 RGS5 ZNF540 TOMM70 PPP3R1 B4GAT1 GNB4 SELENOT FOSL2 PRPS2 ATP6V1A PEG10 RAB1A AMIGO1 SCOC DKK3 PPP1CB LAPTM4B RCAN2 LIN7C CACYBP CLIP3 UBE2D1 PGAP1 ADGRF5 AP1S1 PPM1L MXD1 BAIAP3 HSPH1 RFK HPCAL4 SARAF FBXO33 GMFB HSP90AA1 PCGF5 UNC13C CASP3 TRIQK TOMM20 FBXL5 EPHA6 GDA CHORDC1 TM2D2 MT-ATP6 LRRC58 CEMIP2 GPR85 SLC2A3 RPL9 MANEAL MOB4 HGF PDP1 ZCCHC12 BHLHE41 MGAT2 FAM234B RPS24 NEXMIF SPINT2 ATP6V1G1 RPS3A GUCY1B1 MARCKS DNAJA1 ZNF483 GABRG1 MYO1B ATF3 RNF11 CSTB DGKE SLF1 TUBB NDFIP2 RTN1 OTOF SLC5A3 SUMO2 RO60 HSPA5 GNG2 OLA1 ATP5MJ ARF1 LDHB MMGT1 B4GALT5 CXADR CHMP4B ATP5F1C COXFA4 SELENOK TSPYL5 TMEM263 SRP14 PLK2 SPARCL1 PIGH H2AZ1 LIX1L XRCC6 DRC11 RPLP1 MT-ND3 NDUFV2 ANKRD37 EIF3L COX5A SULF1 RPS18 KBTBD6 ARL4C TMEM33 MAGEH1 ARPC1A LRRTM2 FTL PGRMC2 UBQLN1 TWSG1 TSPYL1 TPI1 C1QL2 HINT3 TTN SIAH2 YPEL5 FKBP4 ARL5B UGP2 MDH1 SUMO1 ELAVL2 CAB39 TRPM2 PRR13 SELENOF MT-ND5 SRP9 MTPN OAT TMED7 TMEM14C HSPE1 TMEM35A BBS10 SNAP25 P2RX5 AP5M1 MT-CO1 RNF2 ELFN1 MT-ND4L CEP20 STARD3NL SOCS5 GHITM ATP5PB PURB CHN1 CDH12 LAMP5 RPL34 MAPK1 MARCKSL1 CTNNAL1 PLEKHF2 TMEM9B ASNSD1 EPM2AIP1 H2BC18 STXBP6 RAP2A FKBP1A HEXIM1 RPL24 DSTN RGS7BP RAB3C GPM6A TENM3 BAG3 FAABTP ZNF770 HSPA4L COPS4 SLC25A4 DNAJB1 HELB SNX3 NAA50 GID4 TUBA1B MPP7 ARL15 TENM2 ZNF24 BNIP3L BTBD1 SPCS3 GPR22 MT-ATP8 ATPSCKMT RPS27 CCDC6 WNT10B JHY SLIRP SIRAL1 KCNT1 NCEH1 NUDT4 MACIR LRRC8B TPMT CDKN1A SLC12A5 CHMP2B ELOVL4 HS2ST1 RAB23 GTPBP8 SAMD8 FAM8A1 ATP6V1C1 COX7B PAICS PFN2 TPT1 SLC19A2 MMD HSPA1A PRSS12 SGTB SDCBP PSMD14 PGAM1 ST13 SOX9 NDFIP1 PGM2L1 PTAR1 ALKBH5 PDXP GAPDH GLRA2 C2orf69 ZNF749 LRRIQ1 PNRC1 BRMS1L UBQLN2 PRKG1 PRNP DSP XK PNMA8A HTR2A CAMK4 ARL8B ADGRL2 HIGD1A DNAJC25 TRAM1 MLLT11 ELOB HERPUD1 AKIRIN2 STAT4 ATXN7L3B P4HA1 PELO VMA21 RAB39B ENO1 SPRYD7 SIAH3 GDE1 MOSMO TLCD4 NT5C3A MT-CO3 MDH2 MOAP1 MAP2K4 CYRIA ABI3BP GNG3 RHOA CDH9 NDUFB10 YWHAH UBB SF3B4 ETNK1 ANGPTL4 SPTSSA CITED2 PTBP3 CLU KCNJ3 RSL24D1 SCAND3 TUBA4A TSPAN13 ERH ST8SIA3 DCP2 MT-CO2 SERPINI1 YOD1 H2AC6

Column: 40478_2022_1453_MOESM3_ESM.xlsx-PAX6_UNIQUE_DYS_GENES-NEUN_TLE_vs_TL_log2FoldChange_1_padj_0_1; 40478_2022_1453_MOESM3_ESM.xlsx-OLIG2_UNIQUE_DYS_GENES-NEUN_TLE_vs_TL_log2FoldChange_1_padj_0_1; 40478_2022_1453_MOESM3_ESM.xlsx-NEUN_UNIQUE_DYS_GENES-NEUN_TLE_vs_TL_log2FoldChange_1_padj_0_1
Genes (1083): RPS27A ATP6V1D KCNIP1 RAB3B SLC30A1 ARSB TTC9 NAMPT PTAR1 COQ10B VCPIP1 UBQLN1 ARL2BP MAP1B IFNAR1 APOL6 HSPA1B NECAP1 CAMK4 RPL36AL BNIP3L OSTC SNCA ACOT13 CTXND1 DAZAP2 INA RAD23B RNF11 CSTF1 PPM1E PDE7B YWHAH C18orf32 B3GALNT1 FOXO3 CEP20 CXXC4 YOD1 SOD1 AK4 STAT1 RAP1A B4GALT6 FAM32A NDFIP2 GABRA1 TUBA1B ZDHHC2 DNAJA1 GUCY1A2 NDUFV2 FSTL5 EEF1A1 RAB23 SPIN1 CBX1 MDH1 ARL5B GNPNAT1 AIDA MRPS35 TMEM167B SEC62 SHOC2 HEY1 YWHAQ SRSF8 NRBF2 PPP2CA ALCAM CCT8 GNG3 CD59 MMADHC UQCRH TMCO1 SGTB RNF41 PDP1 MT-CO3 LDHA PJA2 OCIAD1 LYSMD2 COA7 CHRDL1 PPID PFDN2 PCDH19 ARPC1A USP1 VKORC1L1 NDUFB9 DNAJB4 SLC38A1 ZMAT3 BTF3 CPE RPL41 ZNF614 ZCRB1 FAM3C C1QL2 PFN1 SLC9A6 JRKL RCAN1 CSNK1G3 DCTN6 NDN INPP5F PTP4A2 APPBP2 RPL24 TRMT10C TSHZ2 RADX AP1AR MAGEF1 ARL1 CFAP97 MIMS2 SPRED1 RMND5A ZNF608 EIF2A NT5C3A LMO3 PANX1 UBE2R2 CHIC1 MPC2 VSNL1 UBE2K NUDT16 AP2B1 EIF2AK1 SAP18 ARL6IP1 UBE2W RPL9 GADD45GIP1 VAMP4 TMBIM6 SUMO1 GSK3A HNRNPUL2 ZNF483 DACH2 NUDT3 DNAL1 YWHAZ COX7A2 MT-ND3 STXBP6 EDIL3 LRP11 FCF1 WSB2 H2AC6 TBPL1 ALDOA MT-CO2 TCEAL6 TCEAL7 CXADR HSPA6 PARK7 UBASH3B WDR47 LTAP1 GSTO1 ST13 PRR13 BORCS7 CHP1 BEST3 CISD1 APP PPP1R2 VPS26A RNF187 MINAR1 ARL6IP5 PFDN4 UBXN7 KIT ZXDB MMGT1 CFAP20 RTL8A IPCEF1 ZBTB33 ELMOD1 BTN2A2 FAIM2 CBLL1 MGAT2 CETN2 NUDT21 RYBP EIF5A TCP1 GPR180 APC SYNPR CSDE1 TSPAN7 EXOC8 RPS23 WASL CHMP2B NAP1L2 KIAA1191 UFM1 VCAN LGALSL SPRY4 BTBD1 SEC22B NKAIN3 SERTM1 FGF2 WASF3 CACYBP MAPK6 RPL34 COXFA4 PURA RLIM B4GALT5 ZNF770 ACSL3 TMEM263 KBTBD2 SLC9A7 CYCS MYL12B LDOC1 GUCY1B1 ACP1 SVIP USP22 SH3GL2 UHMK1 ARF4 DUSP19 CEP41 RBM18 ETV1 CMSS1 COX6A1 PLCXD3 AHSA1 RAB6A ATP1B2 TMED10 SH3BGRL2 SUMO3 HTATSF1 MRPS18C RAB22A GLRA3 SYT11 SPARCL1 CFL1 PAIP1 GOLPH3L SNX12 KLF3 EIF4H TRIM23 PGAP4 UBA52 EID1 CCT5 IMPACT KCTD12 COX5A SMIM14 IGF1 FBXO28 VAPB SNN DPYSL3 SCN2B PPP3CB MET EPM2AIP1 PHF13 SNAP25 STK17A HUS1 AKIRIN2 FAM171B RGS5 HIPK1 DEK GMPS STS NRIP1 PNMA2 FAM199X FABP5 DPYSL2 MORF4L1 PGAP1 TMEM255A PKIA COPS2 ARF6 PTP4A1 TMX4 CAB39L COMMD2 RPS4X CD200 PSD3 MAPRE2 VIP CPNE3 TPRG1L SCRN1 ARCN1 TTC33 CAMK2N1 RAB5B SELENOI HSP90AA1 USP12 CCDC117 SELENOF COX7C LSM11 SMOC1 C1QBP NUDT11 RAB39B FKBP1A LANCL1 ARL8B CHMP5 NR2F2 LYPD1 YWHAB ATP6V0C B3GALT2 RGMB STRAP MRPL30 HSD17B12 TOMM22 NECTIN3 DYNLT3 PRKAR1A TMED2 TMED7 MRPS27 KLHL15 RALBP1 ATP5F1E BAG4 RAB3A TMEM106B ABHD13 OPN3 DNAJB14 MT-ATP6 KRAS PARM1 ATP5MJ FAXC ZYG11B RPL11 HSPA1A PCBP1 TM2D2 ATP5MG SNRPB2 KPNA4 ABHD10 KCNH5 POU3F2 RDH14 H2AZ2 EIF3H IPO7 TUBB4A AASDHPPT DHRS7 DSTN BMPR1A NCEH1 FAM8A1 BEX3 GABRA3 FBXO45 HAT1 TMEM33 GABRG1 MAPK1IP1L TCEAL8 LNPEP BCAS2 CDKN1B CNBP TPT1 COX20 NDUFB11 ZC3HAV1 ARPP19 CALM2 MAP4 FPGT RNF141 CANX PIGP LRRC8B UGP2 BCAP31 TOMM20 LZIC CBX5 SMIM10L1 GDI2 TM9SF3 NSF ATMIN HDIP1 IDS AZIN1 RAB33B PNRC1 ZBTB44 HACD3 SOCS5 RAB30 ANKRD46 PCNP ALDH5A1 NR1D2 CEP15 SNX10 TUBB GNG2 NCALD MDH2 RNF2 TFAM DKK3 PURB RAB10 RAB18 GNB1 VAPA FBXW11 ARLN ALG10B C5orf24 ARHGAP19 NFIL3 ZNF92 VAMP7 TSPYL1 ATP5PB TMEM35A CHST9 TCEAL1 BRI3BP MORF4L2 RTN1 UBQLN2 UBE2L3 EPS8 LIN7A PELO SKA2 GREM2 HINT3 IGBP1 USP46 MRPS33 PHYHIPL EEF1G SCG5 NDUFAF4 RPL26 YIPF5 COPS8 FAABTP SCOC BTN3A2 BEX1 ERBB4 MOAP1 GNAS CLSTN1 PFN2 PPM1L DYNLL2 LRRN3 ETNK1 RANBP6 CLU RAB2A UBL3 TAF9B FHIP2A PSMA5 PGRMC2 RAB1A EIF4E HPF1 UBE2N CCK TOX SCD5 FUT9 PEG10 SESN3 TOR1AIP1 COX6C CREBL2 LAPTM4B H4C3 RPS6 TSPYL5 JAM2 CPLX2 EIF1B AP5M1 UBTD2 INTS12 PRKAR2B PLPPR5 RAB14 SLITRK4 SRP9 STIP1 FAM217B CAP2 POMP HLF MRPL42 GPR12 LAPTM4A MT-ND4 RHEB MRFAP1 SCAMP1 SYT4 CHAMP1 TMEM50A MOB4 RALB PRPS2 ATP6V1F PYGO1 NDUFS5 PROX1 BEX4 RGS17 AMIGO1 FLRT3 RCAN2 ZNF845 SPOCK1 CDC42SE2 MOB1B TPMT HSPA5 RAB11A RPS3A MANEA TOB1 RTN4 ZBTB8B PIGK STMN1 DNAJB9 TSPYL4 KLRC4 RSL24D1 CREG2 ARHGAP5 SCG3 RHBDD2 RIMOC1 MAP1LC3B GLO1 RPL19 STARD3NL ATP6V1G2 GDA RAD21 NUCKS1 GPR85 RAB3C SCG2 SLC5A3 PRKACB C5orf15 AKAP11 PGM2L1 PAK1IP1 ERLEC1 ACSL4 TMEM230 PARP9 NAA50 JAG1 RPL15 FBXO33 CNR1 HSPA9 PLEKHB2 CDC50A ADO ZCCHC3 BEX5 TMOD2 UBLCP1 ZBTB6 HPRT1 ARL4C RBM27 MEGF9 DNM3 PDXP MAT2B GHITM SET SAMD8 SYT16 MTX3 PYURF TOMM34 PLEKHA8 PNMA1 UCHL5 CCDC15 RWDD1 MAPK1 B3GAT2 PPP6C HIGD1A IFIT5 VTA1 TMEM170B TERF2IP PAIP2B NUFIP2 RPS7 TMEM242 RPL38 BTF3L4 ZCCHC10 ATP6AP2 VAT1L MED29 DCP2 PAFAH1B2 FAM169A H1-0 ARF1 TMEM59 PRKCA CALM3 BPNT2 USP27X ATL1 UBB DDAH1 CASD1 LAMTOR3 SOWAHA DIRAS2 AP1S2 SUMO2 SLC35F1 CYP51A1 CHMP4B NAPB PLEKHA3 TMEM248 NDUFA6 ATP6V1C1 ZNF385D DOK6 XK HECA PEA15 JAZF1 NIF3L1 NEGR1 ATP11C MT-ND1 CLVS1 PWWP3B BBS10 YWHAE AMD1 KCNJ3 PIP4P2 ARL15 EPHA5 YWHAG ARL5A ZNF654 CMPK1 ERH WDR82 RPL35 LMO4 RASSF8 LIN7C HNRNPH2 HYCC2 EIF2S1 RAB6B IL6ST IFI44 LEPROTL1 TRIQK SNAPC5 RPL7 DCK RORB NDUFA5 RAB1B PLPPR4 CFL2 SLC1A2 RRAGA FXYD6 GNPDA2 SYF2 CLTC MTPN SLC25A4 SPCS3 EIF3E CUL3 SLC43A3 GET3 DGUOK BEX2 EPDR1 EBAG9 UGCG RFK SRD5A1 PPIL1 IFIT3 RTN3 PTEN EFR3A SYN1 MOSMO LDHB NAP1L5 PDIA3 PTGES3 MT-ND4L LRRC58 FAM234B HTR2A RAP2C KIAA1143 NR2F1 TSPAN13 SNU13 ZNF365 CNTN1 SMIM13 CCNI TIMP2 PPIA CDK5R1 GUCY1A1 MFSD6 ELOVL6 NEUROD6 SFRP1 MAGEH1 STMN2 ARL4A HS6ST2 CRIM1 PCMT1 H1-10 HSPA13 HEXIM1 PPP4R2 OBI1 MARCKS GCNT2 ZHX1 SERINC3 DCLRE1A RPL6 SUGT1 PDIK1L TAF7 AFF2 THAP2 GNG12 SERPINI1 CCNG2 CNIH1 MT-ATP8 PPP1CB BRIX1 GRPEL2 VAMP2 H1-2 OCRL PNRC2 COPS4 TLCD4 NDFIP1 TSR2 GSPT2 PLEKHF2 DNAJC12 NETO2 SALL2 SNX3 SLC38A2 MLLT11 ATP1B1 LONRF2 GAPDH SARAF NEXMIF RAB11FIP2 KCTD4 HSP90AB1 NTN4 ATP5PF CDV3 MRPL18 CMAS RAP2A NXPH1 RAB8B ZCCHC12 PPT1 RAN GRPEL1 GPRASP3 ZNF829 PLD5 RAB27B CSRNP3 KRT222 ATP2A2 ZFP91 RND3 HSPA4 PGAM1 C6orf120 MRPS30 REEP5 CCDC6 CHMP3 NUDCD1 PRNP COPRS SPARC RHOA FGF12 SRP14 FRRS1L KBTBD7 SRP72 TTBK2 PCYOX1 UBE2V2 MT-ND2 FAM168B MGAT4A PKP2 ARID5B GNG4 PEBP1 TCEAL5 DCPH1 GTF2A1 MRPL35 TPI1 GABARAPL2 SUB1 GABRA4 NCKAP1 MT-ND5 EIF1AX DYNLL1 MTMR9 RAB7A MT-CO1 PCDH20 REPS2 SLU7 FAM50B RO60 MRPL51 PSMA2 FABP7 INSIG2 NDUFB5 LYPD6 TCEAL2 B4GAT1 PDGFRA TMEM167A SPCS1 TMEM47 CLCN3 RNF38 NDRG3 MEA1 GPRIN3 PREPL BMPR2 SDCBP PRELID3B ST8SIA3 RSL1D1 FAM20B NDUFB10 TMEM203 CACNA2D1 TRUB1 RTRAF CERT1 GPM6A ANAPC13 MTURN AKAP5 ATP6V1E1 RALA XBP1 ATXN7L3B FZD3 VMA21 SAR1A LPIN2 PGRMC1 PPP3R1 LRRC59 HACD2 MOB1A DPY19L1 ANKRD50 RPS17 DYNLRB1 CGGBP1 SLBP KBTBD6 PCGF5 RTL8C WBP4 VDAC1 PAIP2 RAB5C IFIT2 NEFL SNRK PCP4L1 PPP2CB RPL31 DNER TOMM70 RAB3IP ZBTB21 TIPRL BASP1 ATP6V1A EFEMP1 SKP1 GPD2 CHN1 VDAC2 C2orf69 ARHGAP42 TGOLN2 SEL1L SOX2 CAPZA2 RAB21 YPEL5 GDE1 SERINC1 NAP1L3 SGCB ATP6V1G1 HOPX OGFRL1 TSN DDX6 UQCR11 HPCAL4 LMBRD2 ISCA1 PGK1 NMNAT2 PSMD12 LAMP5 FEM1C OMG IFI6 RORA SLC6A1 CYRIA OAT NUS1 RCN1 CNOT7 BACH1 TSLIG3B RPL8 MCUR1 SLC35B4 CTNNB1 LSAMP PITPNB FEM1B CAB39 BMP7 H2AC8 PNMA8A ANOS1 SELENOT COX5B TCEAL3 COX17 CHGB DMAC1 FAM162A SOD2 RGS7BP BMERB1 UQCRB HS2ST1 SELENOK MOCS2 SLC2A13 CEBPZOS ITM2B BLOC1S2 PIP5K1B SMAD9 RNF6 PRDX1 GAD2 DNAJC15 RPS24 CXCL14 SLC30A9 LPL CALM1 SBDS EGFR RPL14 MAL2 EEF1B2 CALB2 MRPS6 NSG1 DEGS1 GMFB SMIM19 ALDOC CLIP3 NSG2 SPRYD7 NGRN RAC1 PITHD1 MAP2K4 PRAF2
